Gene lists read by software from the paper's tables and supplementary files (Rummagene). Names were converted to human gene symbols, whatever the organism studied; row order is not kept.

Genes (9): ANXA2, CHRNB2, COL3A1, GSN, P3H4, RPS6KB2, SECTM1, SMARCA2, VLDLR
Column: 1477-7827-7-150.nxml--Gene_symbol
Caption: HEC1A and RL9**5**  Genes > 2 fold up- or down-regulated after hormone treatment in HEC1A and/or RL95-2 cell lineHEC1AMEF2DRL95-2CD86OTOFPLXNA2RELBSMARCA2TNCDown-regulation > 2 foldFOXA2MMP7NCOA1ZNF549IHH

Genes (8): CLASRP, ETS2, FOXA2, MMP26, NINJ1, SERPIND1, TBX19, VDAC1
Column: 1477-7827-7-150.nxml--Unnamed_2

Genes (12): CD86, FOXA2, IHH, MEF2D, MMP7, NCOA1, OTOF, PLXNA2, RELB, SMARCA2, TNC, ZNF549
Column: 1477-7827-7-150.nxml--Up-regulation_2_fold

Genes (378): ABCB10, ABCE1, ACP3, ADAMDEC1, ADARB1, ADCYAP1, ADRA2C, AEBP1, AFAP1, AGL, AHCYL1, ANXA2, APLN, APLP1, APOD, APOL1, APRT, AQP3, ARHGAP12, ARHGEF4, ARID5B, ARL1, AURKB, AXL, B3GAT3, BBX, BCAT1, BCL2L1, BCLAF1, BGN, BHMT, BMP10, BNIP1, BPNT1, BRCA2, BTAF1, BTF3, C1R, C1S, C4BPA, C7, CA5B, CALCR, CASKIN2, CCL11, CCL7, CCR1, CCT6B, CD28, CD3G, CD47, CD55, CD59, CD86, CDH1, CDK10, CDKL5, CEACAM1, CEACAM3, CHRNB2, CLASRP, CLDN4, CLU, CNR1, COG5, COL15A1, COL3A1, COL4A6, COL5A2, COL6A2, COL6A3, COL7A1, CORT, CPT1B, CROT, CSRP1, CSRP2, CSTF2, CTIF, CTSA, CXCL12, CYB561D2, CYP26A1, DAB2, DBP, DHH, DKC1, DKK1, DLX6, DMBT1, DNAH9, DNAJB1, DPP6, DRAP1, ECI1, ECM1, EDN2, EDN3, EIF3I, ELF1, ELF3, ENPP2, EP300, ERAP1, ERG, ESRRA, ETS2, ETV1, EXT1, EXTL2, F13A1, FADS1, FBLN2, FBN1, FECH, FEN1, FGF12, FGF9, FGFR1, FLT1, FOS, FOSL1, FOXA2, FUT4, FUT6, FYB1, GADD45A, GATA2, GCFC2, GFUS, GGT1, GNLY, GPA33, GPLD1, GPRC5A, GPX3, GREM1, GRIK1, GRIP1, GRPEL1, GSN, GTF2F2, HBB, HDAC2, HES1, HMGB2, HNF1B, HOXA1, HOXA9, HOXD4, HPN, ID4, IFNAR2, IGFBP2, IHH, IL15, IL7R, INHBC, IRF5, ITGA10, ITGA2, ITGB7, ITIH1, ITPA, ITPRID2, JAG1, KAT6B, KLK2, KLK3, KRT10, KRT8, LAMB1, LAMB3, LBP, LGALS8, LGTN, LILRA1, LILRA3, LITAF, LUM, MAOA, MAP2K3, MAP3K5, MARCKS, MATN1, MATN2, MB, MCM3AP, MED7, MEF2D, MFAP2, MMP11, MMP16, MMP26, MMP7, MSC, MST1R, MSX1, MT1B, MT1F, MT1G, MT1H, MT2A, MYC, NAB1, NCOA1, NCOR2, NCR3, NEK6, NF1, NFATC4, NFIL3, NFIX, NFKB1, NID2, NINJ1, NIPSNAP2, NNT, NOTCH2, NOTCH4, NR2F1, NR4A1, NR5A1, NUP155, NUP98, ODF2, OPN3, OTOF, OVGP1, PATZ1, PCSK5, PCSK7, PDGFA, PENK, PGF, PIGQ, PLIN2, PLXNA2, PLXNB3, PNN, POFUT1, POLB, POSTN, POU2F3, PPARD, PPM1H, PPP1R1A, PPP2R1B, PRLR, PRODH, PTBP1, PTGER4, PTPRU, PWP1, RAB24, RAD18, RAD54L, RANBP3, RASSF1, RBP3, RELB, RNASE1, RNF126, RPL21, RPL23A, RPS6KB2, RPS7, RRBP1, RXRA, S100A7, S100P, SARM1, SCD, SCGB1D2, SCTR, SEC24A, SEC61B, SECTM1, SEMA3F, SERPIND1, SERPING1, SFN, SFTPB, SGCB, SHOX, SHOX2, SIX6, SLC16A4, SLC29A2, SLC38A6, SLCO3A1, SLIT1, SMARCA2, SMARCD2, SMARCD3, SMUG1, SNRPF, SNTG1, SNUPN, SOCS1, SOX4, SP140, SPARC, SPATA2, SPDEF, SPP1, SPSB1, SPTLC2, STAT1, STC1, STIM1, STX16, SYTL1, TAC1, TAF4, TAF5, TBX19, TCF3, TCF4, TDG, TDRKH, TEAD1, TFAP2C, TFDP1, TFPI2, TGFA, TGFB1, TGM2, THOC2, THY1, TIAL1, TIMM10B, TIMMDC1, TIMP2, TLX2, TMOD3, TNC, TNFAIP2, TNFRSF10C, TNFRSF4, TNFSF4, TNKS, TOP2B, TP63, TPM1, TRH, TRIM16, TRIM22, TRIP10, TRIP13, TRMT11, TRPC4AP, TTR, TTYH1, TYMS, UBE2E2, UBE2M, UBE2R2, UBE3C, UBTF, UMOD, USP8, VDAC1, VEGFA, VEZF1, VLDLR, WASF3, WFDC2, WNT10B, WNT5A, XCL2, YY1, ZBTB18, ZKSCAN7, ZNF43, ZNF549, ZNF608, ZNF91
Column: 1477-7827-7-150-S1.XLS-Supplementary_Table_1-Supplementary_Table_1_Genes_used_in_ChIP-qPCR_for_ER_and_PR_binding_site_analysis
Caption: for PCR were selected from previously published endometrial tissue microarray data (See additional file **1**)  Additional file 1Supplementary Table 1. Genes used in ChIP-qPCR for ER and PR binding site analysis  Click here for file

Genes (373): ABCB10, ABCE1, ACP3, ADAMDEC1, ADARB1, ADCYAP1, ADRA2C, AEBP1, AFAP1, AGL, AHCYL1, ANXA2, APLN, APLP1, APOD, APOL1, APRT, AQP3, ARHGAP12, ARHGEF4, ARID5B, ARL1, AURKB, AXL, B3GAT3, BBX, BCAT1, BCL2L1, BCLAF1, BGN, BHMT, BMP10, BNIP1, BPNT1, BRCA2, BTAF1, BTF3, C1S, C4BPA, C7, CA5B, CALCR, CASKIN2, CCL11, CCL7, CCR1, CCT6B, CD28, CD3G, CD47, CD55, CD59, CD86, CDH1, CDK10, CDKL5, CEACAM1, CEACAM3, CENPS, CHRNB2, CLASRP, CLDN4, CLU, CNR1, COG5, COL15A1, COL3A1, COL4A6, COL5A2, COL6A2, COL6A3, COL7A1, CPT1B, CROT, CSRP1, CSRP2, CSTF2, CTIF, CTSA, CXCL12, CYB561D2, CYP26A1, DAB2, DBP, DHH, DKC1, DKK1, DLX6, DMBT1, DNAH9, DNAJB1, DPP6, DRAP1, ECI1, ECM1, EDN2, EDN3, EIF2D, EIF3I, ELF1, ELF3, ENPP2, EP300, ERAP1, ERG, ESRRA, ETS2, ETV1, EXT1, EXTL2, F13A1, FADS1, FBLN2, FBN1, FECH, FEN1, FGF12, FGF9, FGFR1, FLT1, FOS, FOSL1, FOXA2, FUT4, FUT6, FYB1, GADD45A, GATA2, GCFC2, GFUS, GGT1, GNLY, GPA33, GPLD1, GPRC5A, GPX3, GREM1, GRIK1, GRIP1, GRPEL1, GSN, GTF2F2, HDAC2, HES1, HMGB2, HOXA1, HOXA9, HOXD4, HPN, ID4, IFNAR2, IGFBP2, IHH, IL15, IL7R, INHBC, IRF5, ITGA10, ITGA2, ITGB7, ITIH1, ITPA, ITPRID2, JAG1, KAT14, KAT6B, KLK2, KLK3, KRT10, KRT8, LAMB1, LAMB3, LBP, LGALS8, LILRA1, LITAF, LUM, MAOA, MAP2K3, MAP3K5, MATN1, MATN2, MB, MCM3AP, MED7, MEF2D, MFAP2, MMP11, MMP16, MMP26, MMP7, MSC, MST1R, MSX1, MT1B, MT1F, MT1G, MT1H, MT2A, MYC, NAB1, NCOA1, NCOR2, NEK6, NF1, NFATC4, NFIL3, NFIX, NFKB1, NID2, NINJ1, NIPSNAP2, NNT, NOTCH2, NPY4R, NR2F1, NR4A1, NR5A1, NUP155, NUP98, ODF2, OPN3, OTOF, OVGP1, P3H4, PATZ1, PCSK5, PCSK7, PDGFA, PENK, PGF, PIGQ, PLIN2, PLXNA2, PLXNB3, PNN, PNP, POFUT1, POLB, POSTN, POU2F3, PPARD, PPM1H, PPP1R1A, PPP2R1B, PRLR, PRODH, PTBP1, PTGER4, PTPRU, PWP1, RAB24, RAD18, RAD54L, RANBP3, RASSF1, RELB, RNASE1, RNF126, RPL21, RPL23A, RPS6KB2, RPS7, RRBP1, RXRA, S100A7, S100P, SARM1, SCD, SCGB1D2, SCTR, SEC24A, SEC61B, SECTM1, SEMA3F, SERPIND1, SERPING1, SFN, SFTPB, SGCB, SHOX, SHOX2, SIX6, SLC16A4, SLC29A2, SLC38A6, SLCO3A1, SLIT1, SMARCA2, SMARCD2, SMARCD3, SMUG1, SNRPF, SNTG1, SNUPN, SOCS1, SOX4, SP140, SPARC, SPATA2, SPDEF, SPP1, SPSB1, SPTLC2, STAT1, STC1, STIM1, STX16, SYTL1, TAC1, TAF4, TAF5, TBX19, TCF3, TCF4, TDG, TDRKH, TEAD1, TFAP2C, TFDP1, TFPI2, TGFA, TGFB1, TGM2, THOC2, THY1, TIAL1, TIMM10B, TIMMDC1, TIMP2, TLX2, TMOD3, TNC, TNFAIP2, TNFRSF10C, TNFRSF4, TNFSF4, TNKS, TOP2B, TP63, TPM1, TRH, TRIM22, TRIP10, TRIP13, TRMT11, TRPC4AP, TTR, TTYH1, TYMS, UBE2E2, UBE2M, UBE2R2, UBE3C, UBTF, UMOD, USP8, VDAC1, VEGFA, VEZF1, VLDLR, WASF3, WFDC2, WNT10B, WNT5A, XCL2, YY1, ZBTB18, ZKSCAN7, ZNF43, ZNF549, ZNF608, ZNF91
Column: 1477-7827-7-150-S1.XLS-Supplementary_Table_1-Unnamed_1

Genes (20): ADAMDEC1, CD86, ETV1, FLT1, FOXA2, GRIP1, HES1, HOXA1, IHH, KLK3, MEF2D, MMP7, NCOA1, OTOF, PLXNA2, RELB, SMARCA2, TBX19, TNC, ZNF549
Column: 1477-7827-7-150-S2.XLS-Supplementary_Table_2-Supplementary_Table_2_List_of_genes_selected_for_mRNA_analysis
Caption: an insulin syringe. RNA was prepared according to the manufacturer's protocol. Genes (n = **2**)  Additional file 2Suplementary Table 2. Genes used in mRNA analysis  Click here for file

Paper: PMC2805670
